Gene lists read by software from the paper's tables and supplementary files (Rummagene). Names were converted to human gene symbols, whatever the organism studied; row order is not kept.

Genes (23): ANXA4, C1QBP, CNP, CYB5R3, EEF1G, EIF4A1, GNAO1, GNAQ, GSTO1, HDLBP, HNRNPA2B1, HNRNPK, KCTD12, LAMC1, RPLP0, RPS15A, RPS20, SAE1, SNX3, TWF1, USP10, VAPA, YWHAE
Column: 12964_2019_392_MOESM4_ESM.doc-0-Gene_name
Caption: PBTs, in which totally 70 differential proteins with at least 2-times’ changes (Additional file **4**)  Table S1. Differential expression proteins between human glioma tissues and para-cancerous counterparts (DOC 130 kb)

Genes (47): AHNAK, AKR7A2, ARF4, ARHGDIA, ARPC2, ATP5PB, ATP8A1, BLVRA, CFL2, CNTN1, COL12A1, DPM1, EEF1D, EIF3G, ELAVL1, FH, FTH1, G6PD, HSPB1, LGALS1, NASP, NCAM2, NCAN, NIPSNAP2, NRCAM, PAICS, PARP1, PPP2CA, PRDX1, PRDX3, PRDX6, RALA, RPL5, RPS13, RPS24, RPS25, SET, SNCA, SOD2, SYNGR1, TALDO1, TMOD2, TNR, TRAPPC3, UGGT1, VIM, YWHAZ
Column: 12964_2019_392_MOESM4_ESM.doc-1-Gene_name

Paper: PMC6659289
